Paper: PMC10768273
Gene lists read by software from the paper's tables and supplementary files (Rummagene). Names were converted to human gene symbols, whatever the organism studied; row order is not kept.

Column: 13058_2023_1760_MOESM4_ESM.csv--gene
Caption: cancer associated fibroblasts (CAFs) (CCL2, CXCL8, MMP2) (Additional file 1: Fig. A3C, Additional file **4**)  Additional file 4: Table S3. Top 100 differentially expressed genes for fibroblast populations
Genes (389): ABCA1 ABCC3 ABI3BP ABL2 ACTA2 ADAMTS1 ADAMTS2 ADAMTS4 ADH1B ADM AEBP1 AKAP12 AKR1B1 AKR1C1 ANKRD1 ANLN ANP32E ANTXR1 APCDD1 APOE AREG ARHGAP11A ARHGAP18 ARL8B ASPM ATAD2 ATP13A3 ATP2A2 ATP2B1 ATP6V1B2 BCL2L1 BGN BIRC5 BRD4 BRI3 C11orf96 C12orf57 C12orf75 C1R C1S CALD1 CALR CANX CAV1 CCL2 CCN2 CCN4 CCNA2 CCNB2 CCPG1 CD248 CD82 CDC42EP1 CDC42EP5 CDH11 CDH2 CDKN1A CDKN3 CEMIP CENPA CENPE CENPK CENPW CENPX CEP55 CHIC2 CHN1 CHST2 CKAP2 CKS1B CLSPN CMKLR2 COL11A1 COL12A1 COL18A1 COL1A1 COL1A2 COL3A1 COL4A1 COL4A2 COL5A1 COL5A2 COL5A3 COL6A1 COL6A2 COL6A3 COPZ2 CPD CPEB4 CPM CREBRF CREG1 CRELD2 CRISPLD2 CTHRC1 CTSD CXCL1 CXCL3 CXCL5 CXCL6 CXCL8 CYBRD1 DBF4 DCN DDIT3 DEK DEPDC1 DEPP1 DHFR DIAPH3 DKK1 DLC1 DLGAP5 DNAJB11 DNAJB9 DNAJC3 DNAJC9 DNMT1 DPP4 DRAM1 DTYMK DUSP3 DUT EBNA1BP2 ECT2 EPAS1 ERP29 ETNK1 F2R F3 FABP5 FBN2 FBXO32 FCGRT FEN1 FGF2 FGF7 FHL2 FIBIN FILIP1L FKBP10 FKBP2 FLRT2 FMOD FOXM1 GADD45A GAS1 GASK1B GATA3 GDF15 GINS2 GNPDA1 GNPNAT1 GPM6B GPNMB GPX4 GSTP1 GTSE1 H1-0 H1-2 H2AX H4C3 HAS2 HELLS HERPUD1 HIVEP3 HMGB1 HMGB2 HMGB3 HMGCS1 HMMR HNRNPAB HNRNPD HNRNPR HSPB1 HTRA1 HUWE1 HYOU1 ID3 IER3 IFI27L2 IFITM2 IGF2R IGFBP4 IGFBP5 IGFBP7 IL18R1 IL24 IL32 IL33R INHBA ITGA1 JUNB KDELR3 KIF11 KIF14 KIF20B KIF23 KLF4 KNL1 KPNA2 LGALS1 LIMA1 LIMS1 LMCD1 LMNB1 LMNB2 LOXL1 LPAR1 LUM LURAP1L MAD2L1 MAFG MAGED1 MAGED2 MANF MAP1LC3B METRNL MFAP4 MFGE8 MKI67 MKNK2 MMP1 MMP14 MMP2 MSC MXD4 MYL6 MYL9 NAMPT NARS1 NDC80 NEK7 NFE2L2 NIBAN1 NME1 NME4 NOP56 NOTCH3 NPC2 NR2F1 NREP NRP1 NSD2 NTM NUCB2 NUF2 OSBPL8 OST4 PALLD PARP1 PBK PCDH9 PCLAF PCNA PCOLCE PDGFRA PDIA4 PDLIM2 PDLIM7 PEA15 PGP PHF19 PLPP3 PMAIP1 PNRC1 POSTN PPDPF PPP1R15A PPP1R18 PRR11 PSAP PTGES PTGES3 PTTG1 PTX3 PXDC1 RAB13 RAB31 RAB32 RALA RANBP1 RAP1B RARRES2 RND3 RPL39L RRAGC RRAS RTL8C RTN4 S100A10 S100A4 SARAF SAT1 SCN9A SDF2L1 SEL1L SELENOK SELENOM SERINC2 SERPINE2 SERPINF1 SERPING1 SERPINH1 SESN2 SFRP1 SGK1 SGO2 SHCBP1 SIVA1 SLC31A1 SLC38A1 SLC38A2 SLC3A2 SLC7A1 SLC7A11 SLC7A2 SLC7A5 SLFN5 SMC2 SMC4 SNAPC1 SNRPB SNRPD1 SOD2 SPARC SPDL1 SPIRE1 SPOCK1 SPON2 SQSTM1 SRGAP1 SSR4 SSTR1 STC1 STC2 STMN1 SULF1 SYNE1 TACC3 TAGLN TCEA1 TCEAL3 TENT5A TFPI2 TGM2 THBS1 TK1 TMEFF2 TMEM119 TMEM176A TMEM176B TMEM50B TMPO TNC TNFAIP3 TNFAIP6 TNFRSF10B TOP2A TPBG TPM1 TPM2 TPX2 TRIB3 TRIM25 TRIM56 TUBA1C TUBB TUBB6 TWIST2 TYMP TYMS UAP1 UBE2S UBE2T UNC5B UPP1 VAT1 VCAN VEGFA VEGFB WARS1 WNT5A WNT5B YIF1A YPEL3 ZBTB38 ZMAT3 ZNF503
